Paper: PMC11315798
Source: Rummagene, which extracts columns of genes from supplementary tables. Genes are given as human symbols even where the study used another organism, and not in the table's order.

Column: 432_2024_5906_MOESM2_ESM.xlsx-Supplementary_Table_2-Supplementary_Table_2_Differential_genes_with_prognostic_effects_in_CAF_subpopulation_trajectory_differentiation
Genes (273): ABCA8, ABCA9, ABCC9, ACTN1, ADCY5, ADGRB3, ADH1B, ADRA2B, AGPAT5, AGRN, AGTR1, AKR1C1, ANK2, ANO1, APOD, APOE, ARHGAP1, ARHGAP26, ARHGAP4, ARHGAP44, ARHGEF17, ASPA, ATP10A, ATP2B4, BATF, BCAM, BGN, BOC, C1RL, C3, C7, CAB39L, CACNA1C, CADM3, CADM4, CANX, CAV1, CAV2, CAVIN1, CCL11, CCS, CD14, CD36, CD37, CDH19, CDKN1C, CDON, CENPK, CHD4, CHPF, CIC, CILP, CLTC, CLU, CNOT8, COL6A1, COPG1, COX4I2, CPD, CRMP1, CRYAB, CSRP2, CST2, CTHRC1, CTNNB1, DDT, DDX46, DHRS11, EEIG1, EFHD1, EFTUD2, EGFL8, EHD1, EMP2, ENPEP, EPHX1, EPS8, ESAM, ETS2, EZR, F10, F2RL2, FABP4, FAM107A, FBLN5, FHL3, FLNA, FLT1, FOXC1, FOXS1, FSTL3, FYN, G3BP2, GABBR1, GABRD, GADD45B, GAMT, GEM, GNB5, GOLGA2, GPRC5B, GPRIN3, GPX3, GRP, GSN, GSTM1, HAPLN3, HEXB, HEY2, HEYL, HMCN2, HSPA1A, HSPA8, HSPB1, HSPB7, HTRA1, IGF1, IGFBP3, IGFBP6, IGSF11, IL16, IL7, INF2, IRF7, ISYNA1, ITGA7, JPH2, KAZALD1, KCNE4, KCNJ8, KCNMB4, KHDRBS1, KIFC3, KLF15, LAMA2, LAMP5, LAYN, LDB3, LHFPL6, LINGO1, LMBR1L, LMCD1, LRAT, LRRC59, LTBP3, LUZP1, LZTS1, MAL, MAN2A1, MAT2B, MEGF6, MGP, MMP14, MOB2, MPRIP, MT2A, MYOF, MYOM1, MYOZ1, NAA15, NEXN, NGFR, NOL3, NOVA1, NOXA1, NRXN1, NSD2, OAZ2, OLFML2B, OSR1, OSR2, OTOGL, P4HA2, PBX4, PCDH18, PCOLCE2, PCSK2, PDLIM7, PFN2, PGF, PHLDB2, PI16, PKM, PLAC9, PLEC, PLEKHG2, PLEKHG3, PLXND1, PMAIP1, PPP1R15A, PPP2R2B, PRELP, PRNP, PSMA7, PSME3, PTGES, PTMS, PTPRZ1, PTTG1IP, PXN, RAB6B, RABGAP1, RASGRP2, RBM17, RBPMS2, RCAN2, RGS11, RHOBTB1, RIOK2, RNASE1, RPS24, RTKN, RYR2, S1PR3, SANBR, SCARA3, SCT, SEC24A, SEMA3E, SEMA4B, SEMA5B, SERPINA5, SERPINF1, SERPING1, SFRP1, SFRP2, SIRAL1, SLC25A24, SLC6A1, SMIM5, SORCS1, SORT1, SPEG, SPOCK2, SPP1, SRGAP2B, SRPX, SRSF2, SSTR2, STX18, STXBP4, SUSD5, SYNPO2, SYP, TAC3, TBC1D12, TCF21, TGFB3, TGM2, TMEM108, TMEM165, TMEM45A, TNS1, TOX2, TPD52L1, TPM2, TPST2, TRAF5, TRIB2, TRIM37, TRIP6, TUBA1C, UBA3, UBE2D2, USP53, VAT1, VEGFD, WNT5A, XKR4, ZBED4, ZMAT1, ZNF385A, ZYG11B

Column: 432_2024_5906_MOESM2_ESM.xlsx-Supplementary_Table_3-Supplementary_Table_3_Characteristic_genes_of_C1_and_C2
Genes (188): ABHD2, ACAA2, ACADS, ADCK5, ADISSP, ADRM1, AHCY, AKAP19, ALDOC, ANAPC11, APOBEC3B, APRT, ARFGEF3, ARGLU1, ATP11A, ATP6V0C, ATP8A1, B4GALNT4, BIRC5, BMP4, BOP1, C19orf33, C1QBP, CAPG, CBX2, CCDC85B, CCNB1, CD320, CDC20, CDC25B, CDC42EP1, CDC42EP5, CDC45, CDC6, CDT1, CENPM, CITED4, CLTB, CPLX1, CRAT, CYP2S1, DDIT4, DDT, DDX39B, DHCR7, DNTTIP1, DPP7, DST, DUSP2, E2F1, EBP, ECH1, EIF4EBP1, EIF6, ENO1, EPOP, ETHE1, EXOSC4, EXOSC5, F12, FASN, FBXL6, FDXR, FNDC10, FOXM1, FXYD5, GADD45GIP1, GAPDH, GBP3, GCAT, GJB3, GPCPD1, GSTP1, HAGHL, HES4, HES6, HGH1, HMGA1, HPDL, HSD17B10, HSPBP1, ID3, IFITM1, IFITM3, IRS2, JAG2, KRT18, KRT19, KRT8, KRTCAP3, LAGE3, LDHB, LGALS9, LPP, LRFN4, LSM7, MACC1, MELTF, METTL26, MIF, MRPS26, MRPS34, MYBL2, MYC, NANOS3, NCR3LG1, NICOL1, NME1, NME4, NPM3, NSMF, NT5DC2, NTHL1, NUDT14, NXT1, OGT, PACSIN3, PAFAH1B3, PAXX, PCNA, PCSK9, PDRG1, PHLDA2, PITX1, PLP2, PPP1R35, PROCR, PSAT1, PSMA7, PYCR1, PYCR3, RAB5IF, RAC3, RCOR2, RECQL4, REEP6, RHOD, RNF208, RPL13, RPL18, RPL18A, RPL28, RPL35, RPL36, RPL8, RPLP0, RPS15, RPS16, RPS18, RPS19, RPS21, RPS5, RPS6, S100A11, SAPCD2, SCRIB, SERPINF2, SFN, SFTA2, SHMT2, SLC16A4, SLC33A2, SLC43A1, SLC46A3, SLC52A2, SLC60A1, SLC7A5, SNRPB, SOX12, SPINK5, SPNS2, SSTR5, SYNGR2, SYTL2, THEM6, TIMM10, TK1, TMEM160, TMEM54, TNFRSF12A, TOMM34, TRIP6, TRPM2, TST, UBE2S, VWA1, YDJC, ZNF655

Column: 432_2024_5906_MOESM2_ESM.xlsx-Supplementary_Table_3-Unnamed_1
Genes (622): A2M, ABCA1, ABCC3, ABO, ACHE, ACKR1, ACSL4, ACTA2, ACTG2, ADAM12, ADAMTS1, ADAMTS12, ADAMTS2, ADAMTS4, ADAMTSL2, ADH1B, ADH6, ADIPOQ, ADRA2A, ADTRP, AGRN, AHNAK, AKAP12, AKAP7, AKR1B1, AKR1B10, AKR1C3, AKR7A3, ALKAL1, ALPK3, AMH, AMN, AMOTL1, ANGPTL1, ANKRD22, ANKRD40CL, ANO1, ANOS1, AOC3, APLN, APOBEC3C, APOD, APOLD1, AQP1, ARHGEF25, ARL14, ARMCX1, ARRDC4, ASPHD1, ATP2B4, ATP8B2, AXL, BAMBI, BCL2L15, BEX4, BGN, BHLHE40, BHLHE41, BIK, BOK, BTNL3, C11orf86, C1QTNF1, C1QTNF12, C1QTNF3, C1R, C1S, C1orf115, C2CD4B, C3, C6orf15, C7, C8G, CA9, CACNA1H, CACNG4, CALB2, CALD1, CAPN5, CASP5, CASQ2, CAV1, CAVIN1, CAVIN2, CBX6, CCDC80, CCDC88B, CCL11, CCL20, CCL21, CCL28, CCNI2, CCNO, CD36, CDH11, CDH3, CDHR2, CDIP1, CDKN2A, CDKN2B, CEACAM1, CEACAM6, CEACAM7, CELSR1, CENPU, CENPW, CERK, CES1, CFH, CHAC1, CHCHD10, CHGB, CHPF, CHRDL1, CHST15, CHST4, CILP, CKMT1A, CKMT1B, CKS2, CLDN2, CLDN5, CLEC11A, CLEC14A, CLEC3B, CLIC3, CLIC6, CLIP3, CLMP, CLRN3, CLU, CMBL, CNN1, CNTFR, COL10A1, COL11A1, COL12A1, COL14A1, COL18A1, COL1A1, COL1A2, COL27A1, COL3A1, COL4A1, COL5A1, COL5A2, COL5A3, COL7A1, COL8A1, COLEC12, COMP, COX7A1, COXFA4L2, COXFA4L3, CPE, CPNE7, CPQ, CPXM1, CPXM2, CRABP1, CRABP2, CRYAB, CST1, CST2, CTHRC1, CTSF, CTSG, CTSO, CWH43, CXCL12, CXCL2, CXCL3, CYBRD1, CYGB, CYP27A1, CYP4F12, CYP4X1, DCN, DDIT3, DDR2, DES, DIO2, DPT, DPYSL3, DSC3, DSG3, DUOXA2, DUSP1, ECI2, EDIL3, EDNRA, EEF1A2, EFEMP1, EFNA2, EHD2, ELOVL5, EMILIN1, EMP1, EMP3, EPB41L2, EPHA1, EPHA2, EPHB2, EPHB3, EPHX2, EPHX4, ERICH2, ESM1, EVA1A, EYA2, F13A1, F2R, F2RL2, FABP4, FADS1, FADS2, FAM3D, FAM50B, FAP, FAXDC2, FBLN1, FBLN2, FBLN5, FBXO2, FBXO32, FCHO1, FERMT2, FGFBP1, FGFR1, FHL1, FKBP10, FLNA, FLNC, FNBP1, FOSB, FOXA1, FOXF1, FOXF2, FOXO1, FRZB, FSTL3, FUT3, FXYD3, FXYD6, GAS7, GDPD3, GGT6, GINS1, GIPC2, GJB4, GLIPR2, GMPR, GNAI1, GNG11, GOLT1A, GPA33, GPRIN2, GPT, GPT2, GPX3, GREM2, GRIN2D, GRP, GSDMA, GSN, GSTM3, GYPC, HAND1, HELZ2, HGD, HHLA2, HK2, HKDC1, HOXB6, HOXB8, HR, HRCT1, HSPA1A, HSPA2, HSPB6, HSPB7, HSPB8, HTRA3, IBSP, IER3, IFITM2, IGFBP3, IGFBP6, IGFBP7, IGFL2, IL11, IL17RB, IL18, IL1R1, IL3RA, INHBA, INHBB, INSIG1, IRAK2, ITGA11, ITPKA, JCAD, KANK2, KCNE3, KCNMB1, KCNS3, KCTD12, KIF26B, KIFC2, KIT, KLF2, KLF9, KLHDC8B, KLK6, KLK8, KRT17, KRT6B, KRT80, L1CAM, LACTB2, LAMA2, LAMC2, LCN2, LDOC1, LEF1, LGALS3, LGALS4, LIMS2, LIX1L, LMOD1, LOX, LOXL2, LPAR1, LPCAT2, LRRC15, LTBP4, LYPD3, LYVE1, MAB21L2, MACROD1, MAF, MAGEH1, MAN1A1, MANEAL, MAOA, MAOB, MAP1B, MAPK15, MAT1A, MATN3, MDFI, MDFIC, ME1, MEGF6, MFAP2, MFAP4, MFAP5, MGP, MISP, MKI67, MME, MMP11, MMP14, MMP7, MMRN2, MRGPRF, MROH6, MSMO1, MSRB3, MSX1, MSX2, MUC13, MXRA5, MYEOV, MYH11, MYL9, MYLK, MYO1A, MYO7B, NAT14, NAT2, NDN, NDNF, NECTIN3, NEDD9, NEO1, NEXN, NGFR, NHERF1, NMU, NNAT, NNMT, NOTCH3, NQO1, NR3C1, NRARP, NTN4, NUDT12, NUPR1, ODAM, OGN, OLFML2B, OLFML3, OLR1, OTC, P3H2, PALLD, PALM, PAQR5, PAQR8, PARVB, PBK, PCDHGC3, PCLAF, PCSK1N, PDE3A, PDE5A, PDGFRA, PDGFRB, PDK4, PDLIM3, PDPN, PDZK1IP1, PDZRN3, PECAM1, PER1, PF4, PGGHG, PGM5, PHGR1, PHLDA1, PI16, PKP1, PLAT, PLAU, PLCD3, PLEK2, PLEKHG4, PLIN1, PLIN4, PLN, PLOD2, PLPP4, PLS3, PMEPA1, PMP22, PNMA1, PODN, PODXL, POSTN, PPBP, PPP1R12B, PPP1R14A, PRELP, PROM2, PRRX1, PRSS2, PRSS22, PRUNE2, PSMG1, PTGDS, PTGIS, PTGS1, PTK7, PTPRU, RAB15, RAI2, RARRES2, RBP5, RBPMS2, RCN3, RDX, RGCC, RGS16, RGS2, RHBDL1, RHPN1, RNF186, RNF39, RORC, RRAS2, RSPO3, S100A14, S100A3, S100P, S1PR1, SBK1, SBSPON, SCARA3, SCG2, SCNN1B, SELENBP1, SELENOP, SEMA3B, SEMA3F, SEMA6A, SERPINE1, SERPINE2, SERPING1, SEZ6L2, SFRP1, SFRP2, SFRP4, SGCE, SH3BGRL, SHISA2, SHISA3, SKAP1, SLC12A2, SLC16A1, SLC27A2, SLC2A1, SLC38A5, SLC40A1, SLC44A4, SLC51B, SLC6A20, SLC9A3, SLCO2A1, SLIT3, SMIM3, SMKR1, SMOX, SMPDL3B, SNCG, SNRPN, SORBS1, SP5, SPARC, SPARCL1, SPHK1, SPON1, SPON2, SPP1, SRMS, SRPX, SRPX2, SSC5D, STAP2, STC1, STC2, STMN2, STMN3, STOM, STRA6, STXBP1, SULF1, SULT1C2, SYNM, SYNPO, SYNPO2, SYT11, TACR2, TACSTD2, TAGLN, TBC1D9, TBX3, TCEA3, TCEAL3, TCIM, TFRC, TGFB1I1, TGFBR3, THBS2, THBS4, THY1, TIMP1, TIMP2, TJP3, TM4SF1, TMEM158, TMEM171, TMEM238L, TMEM45B, TMEM47, TMEM52, TMEM97, TMPRSS2, TMT1A, TMT1B, TNFAIP6, TNFRSF11B, TNFSF11, TNFSF12, TNNI3, TNS1, TNS4, TP53INP2, TPM1, TPM2, TPSAB1, TPSB2, TRIM31, TSC22D3, TSPAN18, TSPAN2, TSPAN7, TSPAN8, TUBA1A, TUBAL3, TUBB2B, TUBB6, TWIST1, TXNIP, UCHL1, UGT1A10, UNC5B, VCAM1, VCAN, VGF, VIM, VIP, WNT2, WNT5A, WWTR1, XDH, XK, ZC3H12A, ZCCHC24, ZDHHC2, ZEB1, ZG16B

Column: 432_2024_5906_MOESM2_ESM.xlsx-Supplementary_Table_4-Supplementary_Table_4_C2_characteristic_genes_with_prognostic_roles
Genes (117): ADH1B, ADIPOQ, AGRN, ALPK3, AMH, ANO1, AOC3, APOBEC3C, APOD, ARHGEF25, ASPHD1, ATP2B4, BGN, BOK, C3, C7, C8G, CALB2, CAV1, CAVIN1, CBX6, CCL11, CD36, CDKN2A, CHGB, CHPF, CHST15, CILP, CLIP3, CLU, COLEC12, CPXM2, CRYAB, CST2, CTHRC1, DDIT3, DES, EEF1A2, EPB41L2, EPHB2, EPHX4, EYA2, F2RL2, FABP4, FBLN5, FHL1, FKBP10, FLNA, FLNC, FNBP1, FSTL3, GIPC2, GOLT1A, GPX3, GRP, GSN, HAND1, HSPA1A, HSPB7, IGFBP3, IGFBP6, IGFL2, IL17RB, KRT80, LAMA2, LDOC1, LGALS4, MAT1A, MDFIC, MEGF6, MGP, MMP14, MROH6, NAT2, NEO1, NEXN, NGFR, NUDT12, OLFML2B, PBK, PER1, PI16, PLIN1, PLIN4, PNMA1, PODXL, PRELP, PTGIS, PTPRU, RBPMS2, RCN3, RGCC, RHPN1, S100P, SCARA3, SCG2, SERPING1, SEZ6L2, SFRP1, SFRP2, SLC12A2, SLC44A4, SPARCL1, SPHK1, SPP1, SRPX, SYNPO2, TIMP1, TNNI3, TNS1, TPM2, TWIST1, VGF, VIP, WNT5A, WWTR1, ZDHHC2

Column: 432_2024_5906_MOESM2_ESM.xlsx-Supplementary_Table_6-Supplementary_Table_6_Risk_signature_genes_in_10_studies_related_to_CAFs
Genes (9): CEBPD, CSRP2, CXCL1, HSPB1, PPP1R14A, S100A13, SPINK1, TIMP1, TIMP2

Column: 432_2024_5906_MOESM2_ESM.xlsx-Supplementary_Table_6-Unnamed_1
Genes (9): BGN, CCDC80, CLEC11A, CRYAB, INHBA, POSTN, SPON2, TAGLN, TPM2

Column: 432_2024_5906_MOESM2_ESM.xlsx-Supplementary_Table_6-Unnamed_2
Genes (14): CCL22, CHST3, DACT1, DEMA1, MMP19, OLFM2, RCN3, REG4, RETNLB, SCG2, SLC11A1, SNCG, TREM2, TUBB6

Column: 432_2024_5906_MOESM2_ESM.xlsx-Supplementary_Table_6-Unnamed_5
Genes (20): ADAM8, CADM3, CASS4, CDC25C, CYTH3, EPHA6, IGFBP3, LAMP5, LSAMP, MAN1C1, NAV3, NLGN1, NOVA1, RCAN2, S1PR3, SIGLEC1, SLAMF1, SUSD5, TUB, ZNF385A

Column: 432_2024_5906_MOESM2_ESM.xlsx-Supplementary_Table_6-Unnamed_6
Genes (14): AGER, BDNF, CD36, CDKN2A, CYP19A1, ENO2, FGF9, GPC1, IL13, NRG1, SERPINH1, SNAI1, TERT, TIMP1

Column: 432_2024_5906_MOESM2_ESM.xlsx-Supplementary_Table_6-Unnamed_7
Genes (11): AEN, CD1B, FABP4, FGF9, GLP2R, HSF4, IL20RB, KIF15, OSBPL1A, S1PR5, ZNF792

Column: 432_2024_5906_MOESM2_ESM.xlsx-Supplementary_Table_6-Unnamed_8
Genes (5): BMP8A, C2CD4A, MAP1B, SMOC2, TUBAL3
